Source: Rummagene, which extracts columns of genes from supplementary tables. Genes are given as human symbols even where the study used another organism, and not in the table's order.

Genes (16): ACACA ACACB CPT1A CPT1B CPT2 MID1IP1 PPARD PRKAA2 PRKAB2 PRKAG2 RGMB RXRA SLC22A4 SLC22A5 SLC25A20 THRSP
Column: 42003_2025_8842_MOESM1_ESM.pdf-0-Gene

Genes (5): OPA1 SDHA SDHB TOMM40 UQCRC2
Column: 42003_2025_8842_MOESM3_ESM.xlsx-Fig4G-Unnamed_1

Genes (7): MYH6 MYH7 MYL2 MYL7 TNNI1 TNNI3 TNNT2
Column: 42003_2025_8842_MOESM3_ESM.xlsx-FigS1E-Unnamed_3

Paper: PMC12511382
